Paper: PMC5769296
Gene lists read by software from the paper's tables and supplementary files (Rummagene). Names were converted to human gene symbols, whatever the organism studied; row order is not kept.

Column: etm-15-01-0755.nxml--Gene_name
Caption: DCNs were selected as the seed genes. On aggregate, 13 seed genes were obtained (**Table I**)  Genes with highest 1% z-scores in DCNs were selected as the seed genesaSS18L2NOL11ADSLILF2DDX18DDX1CLNS1AENOPH1MTERF3MRPL32NUP37RPL35EEF1B2
Genes (13): ADSL, CLNS1A, DDX1, DDX18, EEF1B2, ENOPH1, ILF2, MRPL32, MTERF3, NOL11, NUP37, RPL35, SS18L2
